Paper: PMC7820902
Source: Rummagene, which extracts columns of genes from supplementary tables. Genes are given as human symbols even where the study used another organism, and not in the table's order.

Column: Table_2.XLS-TCGA-LIHC-TCGA-LIHC_Top50_Genes
Caption: significant survival risk difference between the high-risk and low-risk groups in all six datasets (**Supplementary Table 2**)  The log-rank P-value of tumor stratification for each method in six datasets  Click here for additional data file
Genes (49): ACTA1, ACTB, ACTC1, ACTG1, AKT1, AR, ARRB2, CDC42, CREB1, CREBBP, CTNNB1, EGFR, EP300, ERBB3, ESR1, FOS, FYN, GNB1, GNGT1, GRB2, HDAC1, HRAS, ITGB1, JUN, MAPK1, MAPK14, MAPK3, MAPK8, MYC, NFKB1, PAK1, PIK3CA, PIK3R1, PRKCA, PRKCB, PTK2, RAC1, RAC2, RAC3, RELA, RHOA, SHC1, SMAD3, SMAD4, SOS1, SP1, SRC, STAT3, TP53

Column: Table_2.XLS-TCGA-LIHC-Top50_Genes_of_Four_Methods
Genes (148): ABCA13, ACTA1, ACTB, ACTC1, ACTG1, ADGRV1, AKT1, ALB, APC, APOB, AR, ARID1A, ARID2, ARRB2, AXIN1, BAP1, C3, CACNA1E, CDC42, CPS1, CREB1, CREBBP, CSMD1, CSMD3, CTNNB1, CUBN, DNAH5, DNAH7, DOCK2, EGFR, EP300, ERBB3, ESR1, EYS, FAT3, FGA, FLG, FN1, FOS, FRAS1, FREM2, FYN, GLI2, GLI3, GNAI1, GNAI2, GNAI3, GNAQ, GNAT3, GNB1, GNG2, GNGT1, GRB2, HDAC1, HGF, HMCN1, HRAS, HSPG2, HTT, IGF1R, IL6ST, ITGAD, ITGB1, ITGB4, JAK1, JUN, KDR, KIT, KMT2D, LAMA1, LAMA2, LAMA3, LAMA5, LRP1, LRP1B, LRP2, LRTM3, MAPK1, MAPK14, MAPK3, MAPK8, MUC16, MUC4, MYC, MYT1L, NCOR2, NFKB1, NOS1, NTRK1, OBSCN, PAK1, PCDH15, PCLO, PGR, PIK3CA, PIK3CB, PIK3R1, PIK3R2, PKHD1L1, PLCB1, PLCG1, PREX2, PRKACA, PRKCA, PRKCB, PRKDC, PRUNE2, PTEN, PTK2, PTPN11, PTPRC, PTPRQ, RAC1, RAC2, RAC3, RASA1, RB1, RELA, RELN, RHOA, RPS27A, RPS6KA3, RXRB, RYR1, RYR2, RYR3, SDK1, SF3B1, SHC1, SMAD3, SMAD4, SMARCA4, SOS1, SP1, SPTA1, SRC, STAT3, TEK, TLN1, TP53, TSC2, TTN, UBA52, UBB, UBC, USH2A, WDR87, XIRP2

Column: Table_2.XLS-LIRI-LIHC-LIRI-LIHC_Top50_Genes
Genes (49): ACTA1, ACTB, ACTG1, AKT1, AR, ARRB2, CDC42, CDH1, CREB1, CREBBP, CTNNB1, EGFR, EP300, ERBB3, ESR1, FOS, FYN, GNB1, GNGT1, GRB2, HDAC1, HRAS, ITGB1, JUN, MAPK1, MAPK14, MAPK3, MAPK8, MYC, NFKB1, PAK1, PIK3CA, PIK3R1, PRKCA, PTK2, RAC1, RAC2, RAC3, RELA, RHOA, SHC1, SMAD3, SMAD4, SOS1, SP1, SP3, SRC, STAT3, TP53

Column: Table_2.XLS-LIRI-LIHC-Top50_Genes_of_Four_Methods
Genes (148): ABCA13, ACTA1, ACTB, ACTG1, ADGRV1, AHNAK, AKT1, ALB, APC, APOB, AR, ARID1A, ARID2, ARRB1, ARRB2, AXIN1, BIRC6, CBL, CDC42, CDH1, COL11A1, COL1A2, COL6A5, CREB1, CREBBP, CSMD1, CSMD2, CSMD3, CTNNA2, CTNNB1, CYP2C9, CYP2E1, DCC, DNAH17, DNAH7, DNAH8, DST, EGFR, EP300, ERBB3, ESR1, EYS, FAT3, FBN2, FGA, FGG, FLG, FN1, FOS, FSIP2, FYN, GNAI1, GNAI2, GNAI3, GNAT3, GNB1, GNG2, GNGT1, GRB2, HDAC1, HERC2, HMCN1, HRAS, HSPG2, HTT, IGF1R, ITGB1, JUN, LAMA1, LAMA2, LAMA3, LPA, LRP1, LRP1B, LRP2, MAPK1, MAPK14, MAPK3, MAPK8, MUC16, MUC17, MUC19, MYC, NBEA, NCOR1, NEB, NFE2L2, NFKB1, NTRK1, OBSCN, PAK1, PCLO, PDE4DIP, PIK3CA, PIK3CB, PIK3R1, PIK3R2, PLCB1, PLCB4, PLCG1, PRKACA, PRKCA, PRKDC, PTEN, PTK2, PTPN11, PTPRC, RAC1, RAC2, RAC3, RANBP2, RB1, RELA, RELN, RHOA, ROCK1, RPS27A, RPS6KA3, RYR2, SETDB1, SF3B1, SHC1, SMAD3, SMAD4, SOS1, SP1, SP3, SRC, STAT3, SYNE1, SYNE2, TBP, TOP2B, TP53, TRRAP, TSC1, TSC2, TTN, UBA52, UBB, UBC, USH2A, VAV3, VCAN, VCL, WASL, XIRP2, ZFPM2

Column: Table_2.XLS-TCGA-STAD-TCGA-STAD_Top50_Genes
Genes (50): ACTA1, ACTB, ACTC1, ACTG1, AKT1, AR, ARRB2, CDC42, CDH1, CREB1, CREBBP, CTNNB1, EGFR, EP300, ERBB3, ESR1, FOS, FYN, GNB1, GNGT1, GRB2, HDAC1, HRAS, ITGB1, JUN, MAPK1, MAPK14, MAPK3, MAPK8, MYC, NFKB1, PAK1, PIK3CA, PIK3R1, PRKCA, PRKCB, PTK2, RAC1, RAC2, RAC3, RELA, RHOA, SHC1, SMAD3, SMAD4, SOS1, SP1, SRC, STAT3, TP53

Column: Table_2.XLS-TCGA-STAD-Top50_Genes_of_Four_Methods
Genes (153): ACTA1, ACTB, ACTC1, ACTG1, ADGRV1, AHNAK2, AKT1, ANK3, APC, APOB, AR, ARID1A, ARRB2, ATP4A, CDC42, CDH1, COL12A1, COL1A2, CREB1, CREBBP, CSMD1, CSMD3, CTNNA1, CTNNB1, CUBN, DMD, DNAH11, DNAH5, DNAH9, EGFR, EP300, EPHA2, ERBB3, ESR1, FAT2, FAT3, FAT4, FLG, FOS, FYN, GLI3, GNA11, GNA15, GNAI1, GNAI2, GNAI3, GNAL, GNAQ, GNAT3, GNB1, GNG2, GNGT1, GRB2, HDAC1, HDAC4, HMCN1, HRAS, HSPG2, HTT, ITGAV, ITGB1, ITGB4, JAK1, JUN, KMT2C, KMT2D, KRAS, LAMA1, LAMA2, LAMA5, LRP1, LRP1B, LRP2, LRRK2, MAPK1, MAPK14, MAPK3, MAPK8, MDN1, MTOR, MUC16, MUC17, MYC, MYH11, MYLK, NBEA, NCOA2, NCOR1, NCOR2, NEB, NFKB1, NOTCH1, NTRK1, OBSCN, PAK1, PCDH10, PCDH15, PCLO, PIK3CA, PIK3CB, PIK3R1, PLCG1, PLEC, PRKACA, PRKCA, PRKCB, PRKDC, PTEN, PTK2, PTK2B, PTPN11, RAC1, RAC2, RAC3, RANBP2, RASA1, RELA, RELN, RHOA, RNF213, ROCK1, RPS27A, RYR1, RYR2, RYR3, SACS, SHC1, SI, SMAD3, SMAD4, SMARCA4, SOS1, SP1, SPTA1, SRC, STAT3, SYNE1, SYNE2, TG, TIAM1, TJP1, TLN1, TNC, TP53, TRIO, TRRAP, TTN, UBA52, UBB, UBC, USH2A, XIRP2, ZFHX4

Column: Table_2.XLS-TCGA-BLCA-TCGA-BLCA_Top50_Genes
Genes (49): ACTA1, ACTB, ACTC1, ACTG1, AKT1, AR, ARRB2, CDC42, CREB1, CREBBP, CTNNB1, EGFR, EP300, ERBB3, ESR1, FOS, FYN, GNB1, GNGT1, GRB2, HDAC1, HRAS, ITGB1, JUN, MAPK1, MAPK14, MAPK3, MYC, NFKB1, PAK1, PIK3CA, PIK3R1, PRKCA, PRKCB, PTK2, RAC1, RAC2, RAC3, RELA, RHOA, SHC1, SMAD3, SMAD4, SOS1, SP1, SP3, SRC, STAT3, TP53

Column: Table_2.XLS-TCGA-BLCA-Top50_Genes_of_Four_Methods
Genes (142): ACTA1, ACTB, ACTC1, ACTG1, ADGRV1, AHNAK, AHNAK2, AKAP9, AKT1, ANK2, APC, AR, ARID1A, ARRB2, ATM, BIRC6, CDC42, CDKN1A, CREB1, CREBBP, CSMD3, CTNNB1, CUBN, DNAH11, DNAH5, EGFR, ELF3, EP300, ERBB2, ERBB3, ESR1, FAT1, FAT3, FAT4, FGFR3, FLG, FOS, FYN, GNAI1, GNAI2, GNAI3, GNAL, GNAT3, GNB1, GNG2, GNGT1, GRB2, H4C1, HDAC1, HDAC2, HMCN1, HRAS, HTT, ITGB1, ITGB4, JUN, KDM6A, KMT2A, KMT2C, KMT2D, LAMA1, LAMA2, LAMA3, LAMA4, LRP1, LRP1B, LRP2, MACF1, MAP3K5, MAPK1, MAPK14, MAPK3, MAPK8, MET, MST1R, MUC16, MUC17, MYC, MYH11, MYLK, NCOR1, NCOR2, NEB, NFE2L2, NFKB1, OBSCN, PAK1, PCLO, PIK3CA, PIK3R1, PIK3R2, PLCG1, PRKACA, PRKCA, PRKCB, PRKDC, PTK2, PTPN11, RAC1, RAC2, RAC3, RANBP2, RB1, RELA, RELN, RHOA, RHOB, RPS27A, RXRA, RYR1, RYR2, RYR3, SF3B1, SHC1, SMAD3, SMAD4, SMARCA2, SMARCA4, SOS1, SP1, SP3, SPTAN1, SRC, STAG2, STAT3, SVIL, SYNE1, SYNE2, TLN1, TP53, TPR, TRIO, TRRAP, TSC1, TTN, UBA52, UBB, UBC, XIRP2, ZFHX4, ZFP36L1, ZFYVE9

Column: Table_2.XLS-TCGA-LUAD-TCGA-LUAD_Top50_Genes
Genes (50): ACTA1, ACTB, ACTC1, ACTG1, AKT1, AR, ARRB2, CDC42, CDH1, CREB1, CREBBP, CTNNB1, EGFR, EP300, ERBB3, ESR1, FOS, FYN, GNAL, GNB1, GNGT1, GRB2, HDAC1, HRAS, ITGB1, JUN, MAPK1, MAPK14, MAPK3, MYC, NFKB1, PAK1, PIK3CA, PIK3R1, PRKCA, PRKCB, PTK2, RAC1, RAC2, RAC3, RELA, RHOA, SHC1, SMAD3, SMAD4, SOS1, SP1, SRC, STAT3, TP53

Column: Table_2.XLS-TCGA-LUAD-Top50_Genes_of_Four_Methods
Genes (157): ABCA13, ACTA1, ACTB, ACTC1, ACTG1, ADAMTS12, ADGRG4, AHNAK, AKT1, ANK2, APC, APOB, AR, ARRB1, ARRB2, BRAF, CALM1, CDC42, CDH1, CDH10, COL11A1, COL1A2, CREB1, CREBBP, CSMD1, CSMD3, CTNNB1, DMD, DNAH9, EGFR, EP300, ERBB3, ERICH3, ESR1, FAM135B, FAT3, FAT4, FBN2, FLG, FOS, FYN, GLI2, GLI3, GNA11, GNA15, GNAI1, GNAI2, GNAI3, GNAL, GNAQ, GNAT3, GNB1, GNG2, GNGT1, GRB2, HDAC1, HGF, HMCN1, HRAS, ITGA4, ITGAM, ITGB1, JUN, KDR, KEAP1, KRAS, LAMA1, LAMA2, LAMA3, LAMA4, LAMA5, LAMB1, LAMB4, LPA, LRP1, LRP1B, LRP2, LRRC7, MAPK1, MAPK14, MAPK3, MAPK8, MRC1, MUC16, MUC17, MYC, NAV3, NFKB1, NOTCH4, NPAP1, NRXN1, NTRK1, PAK1, PAPPA2, PCDH11X, PCDH15, PCLO, PDGFRA, PIK3CA, PIK3CB, PIK3CG, PIK3R1, PIK3R2, PLCB1, PLCG1, PLG, PRKACA, PRKCA, PRKCB, PRKDC, PTK2, PTPN11, PTPRC, PTPRD, PXDNL, RAC1, RAC2, RAC3, RANBP2, RB1, RELA, RELN, RHOA, ROCK1, RP1L1, RPS27A, RYR1, RYR2, RYR3, SELP, SHC1, SI, SLIT2, SMAD3, SMAD4, SMARCA4, SOS1, SP1, SPTA1, SRC, STAT3, STK11, TIAM1, TLR4, TNR, TP53, TRRAP, TTN, UBA52, UBB, UBC, USH2A, VWF, XIRP2, ZFHX4, ZNF536, ZNF804A

Column: Table_2.XLS-TCGA-SKCM-TCGA-SKCM_Top50_Genes
Genes (50): ACTA1, ACTB, ACTC1, ACTG1, AKT1, AR, ARRB2, CDC42, CREB1, CREBBP, CTNNB1, EGFR, EP300, ERBB3, ESR1, FYN, GNAI1, GNB1, GNGT1, GRB2, HDAC1, HRAS, HTT, ITGB1, ITGB2, JUN, MAPK1, MAPK14, MAPK3, MYC, NFKB1, PAK1, PIK3CA, PIK3R1, PRKACA, PRKCA, PRKCB, PTK2, RAC1, RAC2, RAC3, RELA, RHOA, SHC1, SOS1, SP1, SRC, STAT3, TFAP2A, TP53

Column: Table_2.XLS-TCGA-SKCM-Top50_Genes_of_Four_Methods
Genes (172): ACAN, ACTA1, ACTB, ACTC1, ACTG1, ADGRV1, AKT1, ANK3, APC, APOB, AR, ARRB1, ARRB2, ASXL3, BRAF, CDC42, COL1A2, COL4A4, CR2, CREB1, CREBBP, CSMD1, CSMD2, CSMD3, CTNNB1, DAB1, DNAH3, DNAH5, DNAH7, DNAH8, DNAH9, DSCAM, EGFR, EP300, ERBB3, ERICH3, ESR1, FAM135B, FAT3, FAT4, FLG, FLT1, FYN, GLI2, GNA11, GNA13, GNAI1, GNAI2, GNAI3, GNAL, GNAO1, GNAQ, GNAS, GNAT3, GNAZ, GNB1, GNG12, GNG2, GNG3, GNG4, GNG5, GNG7, GNG8, GNGT1, GNGT2, GRB2, GRIN2A, HDAC1, HRAS, HTR2C, HTT, HYDIN, INPP5D, ITGA4, ITGB1, ITGB2, ITGB4, ITK, JUN, KDR, LAMA1, LAMA2, LAMA3, LAMA5, LAMB4, LCK, LRP1, LRP1B, LRP2, MAPK1, MAPK10, MAPK14, MAPK3, MAPK8, MAPK9, MET, MGAM, MROH2B, MUC16, MUC17, MXRA5, MYC, MYH2, NFKB1, NOTCH4, NPAP1, NRAS, PAFAH1B1, PAK1, PAK5, PAPPA2, PCDH15, PCLO, PIK3CA, PIK3R1, PKHD1L1, PLA2G4D, PLA2G4E, PLA2G4F, PLCB1, PLCB4, PLCG1, PLCG2, PLG, PRKACA, PRKCA, PRKCB, PRKCD, PRKCG, PRKCQ, PRKDC, PTEN, PTK2, PTPRC, PTPRT, RAC1, RAC2, RAC3, RASGRP1, RASGRP2, RELA, RELN, RHOA, RP1, SCN10A, SCN11A, SHC1, SMARCA4, SOS1, SP1, SPHKAP, SPTA1, SRC, STAT3, STAT4, SYNE1, TEK, TFAP2A, THBS1, THSD7B, TIAM1, TLR4, TNC, TP53, TP63, TRRAP, TTN, UNC13C, USH2A, VAV1, XIRP2, ZFHX4
